Paper: PMC9134433
Gene lists read by software from the paper's tables and supplementary files (Rummagene). Names were converted to human gene symbols, whatever the organism studied; row order is not kept.

Column: sj-docx-1-pat-10.1177_2632010X221102054.docx-0-ABL1
Caption: sj-docx-1-pat-10.1177_2632010X221102054 – Supplemental material for Molecular Signatures of KRAS-Mutated Lung Adenocarcinoma: Analysis of Concomitant EGFR, ALK, STK11, and PD-L1 Status  Click here for additional data file
Genes (9): AKT1, ALK, APC, ATM, BRAF, CDH1, CDKN2A, CSF1R, CTNNB1

Column: sj-docx-1-pat-10.1177_2632010X221102054.docx-0-EGFR
Genes (9): ERBB2, ERBB4, FBXW7, FGFR1, FGFR2, FGFR3, FLT3, GNA11, ZNF444

Column: sj-docx-1-pat-10.1177_2632010X221102054.docx-0-GNAQ
Genes (9): GNAS, HNF1A, HRAS, IDH1, IDH2, JAK2, JAK3, KDR, KIT

Column: sj-docx-1-pat-10.1177_2632010X221102054.docx-0-KRAS
Genes (9): MET, MLH1, MPL, NOTCH1, NPM1, NRAS, PDGFRA, PIK3CA, PTEN

Column: sj-docx-1-pat-10.1177_2632010X221102054.docx-0-PTPN11
Genes (9): RB1, RET, SMAD4, SMARCB1, SMO, SRC, STK11, TP53, VHL
